Source: Rummagene, which extracts columns of genes from supplementary tables. Genes are given as human symbols even where the study used another organism, and not in the table's order.

Genes (38): ATF2, BCL6, CCNB1, CEP55, CXCR4, E2F3, E2F8, EGFR, ERO1A, EZH2, FOSB, FZD7, GSPT1, HOXA10, IRS1, ITGAV, JAK2, LHX2, MAP3K8, MAPK6, MET, MT-CO2, NCS1, PAFAH1B1, PBX3, PRR11, REPIN1, RUNX1, SDC3, SGK3, SLC2A1, SMAD1, SMAD4, TAGLN, TIGAR, TOP2A, ZEB1, ZFX
Column: jcav11p6716.nxml--Targets
Caption: Table **1**  Function and direct target genes of miR-144 in cancersTIGARZFXZEB1GLUT1EZH2NCS1CCNE1/CCNE2ZEB1 and ZEB2HOXA10SrcPRR11PBX3ATF2COX2ET-1GSPT1METAP4BCL6mTORROCK-1SMAD4Notch-1EzrinTAGLNROCK1 and ROCK2RhoACXCR4E2F3CCNB1SGK3JAK2EGFRSEPT2Nrf2E2F8TGF-αTOP2AFZD7CAV2 and FGF7SDC3MAP3K8MAPK6VEGFA and VEGFCLHX2CEP55CD51CCNE1/2Glut1RUNX1IRS1ERO1LLIS1ZEB1/2SMAD1FOSB

Paper: PMC7545670
